Gene lists read by software from the paper's tables and supplementary files (Rummagene). Names were converted to human gene symbols, whatever the organism studied; row order is not kept.

Genes (33): HLA-A, ADAMTS7, CIMAP1D, CFAP46, FAM193A, DLL3, CACNA1E, TNIP2, PDZD7, DUSP29, PCNT, NBPF12, PRSS38, SERPINB6, KIF4B, SMTN, SPINK5, PITRM1, MUC16, ANKRD36, KRT18, CRYBG3, SOHLH1, CABLES2, WRN, TNN, PLIN4, TMEM191B, ZNF214, DNAH11, REXO4, PCDHGA2, MROH2A
Column: main.nxml-Table_1-Gene; mmc1.xlsx-Supp_Table_5-Supplementary_Table_5_Variants_in_genes_harboring_one_or_more_significant_variants_in_both_cohorts

Genes (865): XYLT2, ZNF492, TBC1D1, SLC17A4, RAD51D, FOXN1, TFEC, SLC22A4, SERPINE1, MIA2, NID1, KIAA1755, SOWAHB, C4orf50, TMEM200C, PFAS, TJP2, RNLS, SPAG17, OR4B1, STOX1, B4GALNT3, BRME1, MPEG1, EIF2AK4, DSP, TGIF1, NUDT7, FAM193A, RNF212, PRDM10, TSTD2, SORT1, JMJD1C, TMEM156, PRSS38, KANK4, CCDC61, SLC7A13, WRN, MOXD1, MYCBPAP, TBC1D10B, IMPG1, ZNF77, MUC3A, YPEL3, OR4L1, ASCC2, HLA-C, FUT5, DNAH11, PLPP6, MROH2A, ATP10D, SLC17A1, DMP1, TYW2, PPL, ADCY3, TMC6, RABEPK, ANKRD36, ITLN1, EFCC1, ADAM22, IGFN1, WDR36, RADIL, SVEP1, NTRK1, SYNE1, ADAM7, OBSCN, PCSK5, ZNF891, OR51S1, FAT4, PCDHGA8, CMYA5, DOCK4, QPRT, KRT24, FAM171A2, RLIM, KLK2, CDKL4, TUBB8B, RHOT2, GOLGA6B, CER1, TMEM67, FYCO1, ZNF33A, ZNF146, TSC22D1, CPAMD8, CRYBG3, CSMD1, ERVH48-1, VWA3B, AP4B1, DUSP29, REXO4, APOL1, UNC50, ANK3, RPL28, SLC5A6, PRRT4, RNF207, CFAP68, CLCNKA, TAPBPL, MIEF2, SPIB, TIAM2, CRTC2, ATP10A, ZNF875, MCPH1, PKD1L3, DCAF4, LRRC49, PLEKHG1, CD300LG, ASPM, ADAMTS18, THBS3, PNPLA3, SPDYE5, ARMC5, CFAP46, ANKZF1, FAM20C, OR7E24, IVD, ADAM19, CUX1, GZMH, ARSL, FGD5, CREB3L4, SLC22A24, NSMCE1, PSTK, ATAD3B, PTK7, ABCB1, PABPC3, ZNF214, AGAP6, PLPP7, CTSH, KLF1, CACNA1I, IL12RB2, ANKUB1, DNLZ, EXPH5, GJA9, OR4K15, MS4A6A, CCDC78, BMP8A, ZKSCAN7, OR51Q1, RNF213, BTN3A2, APMAP, TGM4, PKHD1, SLC15A5, TTC21A, FAM131B, ERFE, COL4A2, MACC1, ZNF527, TNIP2, ZNF217, WDFY4, LRRTM1, SLC39A12, MEFV, CTU2, POTEB3, CFAP92, DNAH5, PRKD1, FABP1, CHST15, COMMD2, ZFPM1, MRPS24, ZNF14, ZNF883, CEP295, SPATA33, SNAP47, USP42, MTUS2, OTOL1, ARMH4, HLA-B, IER5, DNAH8, FAM184A, SCD5, ALOXE3, EDA2R, HNRNPA1L2, ACLY, OR6C70, SLC16A12, ARMS2, ARIH2, ITGA3, PCDHA4, SCN4A, PDZRN4, ATP8B4, EPHA2, DSTYK, PTK2B, WDR90, VWC2, FCGBP, CHD1, COL20A1, WASHC1, ZNF438, ATOH8, ANKRD61, COL28A1, PCDH15, IFT54, WASHC2C, NOXA1, SORBS1, PARP4, CCDC34, MIER1, BRAT1, TSPAN16, GBP3, FASTK, CAMSAP2, BBX, EME1, OR4K17, YIPF7, CEP164, CELA1, SYTL2, RGS19, GYS2, CPNE7, COQ2, ULK2, CTTNBP2NL, TBC1D17, GADD45GIP1, GSTP1, NPPA, THAP3, RBMXL1, THNSL2, CBLC, ZRANB1, NAPSA, UNC93A, ASB18, ZNF683, TIGD4, INPP4A, CFAP44, TNK2, AIFM3, ACSBG1, NUDT6, SCLT1, ABCB8, ERV3-1, GZMB, MRPL35, PDE4DIP, ZNF687, WWC2, INSC, TMEM40, HORMAD1, FAT1, UGT8, DIS3L, GNRH2, DLL3, GLT8D2, EPRS1, CARD14, PCNT, COL4A1, LPIN1, SERPINB6, TMEM177, PSG5, TSPAN6, MAGEC1, SOX1, ANO1, ABHD14A, WDR93, KMT2C, DNAH17, NUMA1, ANKRD40CL, PUM3, PLXND1, ZNF844, RPN2, PHF21B, SLC35A3, ALG6, DSPP, FBXW10B, CACNA1E, FAM186A, C1orf167, RNF175, LECT2, FBRSL1, ANKRD12, PKHD1L1, ADAM10, PATE3, MRPL1, NUP58, KRTAP19-5, SCARA3, ASTN2, PZP, SUCLG2, CLCNKB, CAPN15, ABCC11, RBFA, OR51I1, NLRP6, CDC6, SAXO5, SBF2, NINL, AEBP1, TRIM41, PLEK, INPP5B, KRT2, RBM47, CHAMP1, CEP250, SVIL, PTK2, SCOC, KMT2D, PCDHGB2, SLC9D1, TBC1D32, GRIN3B, ZNF587B, DCTN4, BTN2A1, IL37, MTCL1, CMKLR2, LAMA1, SETD5, TSEN54, ZNF195, TTF2, MKNK1, KIAA1671, ZNF717, HMGXB3, ZNF347, MRPL19, ARHGEF37, TMEM37, SIGLEC12, ANKRD18A, VPS13A, HELZ2, ABHD17A, EML1, FRA10AC1, SLC5A3, SLC34A2, TINAG, TACC3, AKAP3, LPIN3, PRAMEF10, DCHS2, LRRC56, SIDT1, CXorf38, ART1, P3H3, BNIPL, NTN5, GPSM1, H3-5, SMTN, HIPK4, KLK11, SAMD4A, DIAPH1, NKPD1, CITED4, TIRAP, HEG1, TNR, ABI3BP, BCL10, CD200R1L, NMB, ITM2C, OR6C68, ADAMTS7, DCAF15, ARMC6, ADAMTS12, TBC1D10C, CHRNA9, OTOP3, LRP1B, RIGI, FREM1, NRAP, CTBS, COBL, NEURL4, OR2W3, RP1L1, SCN7A, SPATA31C2, NPHP4, SLC5A9, PDZD7, NBPF12, SLC14A2, PCLO, SLC6A18, RGSL1, PPM1J, EXO1, MUS81, ERICH6B, MLC1, NACAD, HFE, LGR6, CEACAM20, ERCC6L2, MALRD1, BTN3A1, RTP4, HLA-A, CHAT, RCAN1, PLA2G4E, APLF, ATP2B4, USPL1, ZSCAN18, ANHX, PRAMEF1, TMEM132C, RUBCNL, ZNF705A, ISM2, BOD1, PDZD2, SRCAP, MESP1, NWD1, HGFAC, DPM2, MARVELD3, TMEM52, MUC16, MYO10, CNTNAP5, GALNT8, GPATCH2L, EVPL, CLIP2, TUBGCP2, IYD, PCDHGA3, UBASH3A, TMCC2, PLIN4, SPAG1, SYNGR1, NUDCD3, LEPR, LRRC70, ZNF568, HDHD5, PITRM1, KIF27, PATJ, FOLR3, PCDHGA2, DNAAF1, ERMP1, BMP15, TRIM25, EPHA8, PUS3, ACSM5, ASAP3, ESR2, OR8U9, IGSF22, CABLES2, CC2D2B, ZNF502, OR52L1, LLGL2, MSH3, MYO16, VWA5B1, PARP9, HLA-DPB1, SCN9A, DTHD1, CST2, ZNF671, BIN2, ILKAP, SLC26A3, KLK6, LDLRAP1, CTSS, OR51B2, OR51B6, FCHSD1, INSL5, BCL9, CACNA1B, OSBPL1A, SELP, GABRE, OR52E2, GRWD1, ITPRID2, OR52E6, FGFBP2, SYCP1, AGXT, SPEF2, PRAMEF17, TMEM176B, GALNTL5, TRAPPC12, ZFYVE1, IL23R, FRMPD2, MBD1, TNP2, KISS1, NT5C3B, LIAT1, FEZ2, TMTC4, AGAP4, SPZ1, PLEKHG4B, MANSC1, RFX1, LOC101059915, MYBPHL, CLEC10A, PLCG2, TMC8, ZNF578, EMILIN3, CLN3, SGSH, AFAP1L1, FBXW9, TMC1, APOBEC1, SEZ6L2, ADAM33, PRF1, ECD, SPINK5, NUP210L, GCDH, PDE2A, UBE2O, TTC28, FARP1, ZNF75A, OR51M1, MRPL28, ZNF620, ADAT1, HACD1, PLXNB1, HLA-DRB5, RAB1A, C4orf33, SAMSN1, AMER1, BTN2A2, PRKRIP1, RPSA2, PCM1, OR6A2, IL1R1, ANXA10, CENPU, TF, OTUD7B, RFPL1, ZNF804A, TDRD6, KSR1, CABIN1, EP400, KRT18, SLCO1C1, AKAP1, GOLGA1, ENTR1, MTRF1, PCDH12, ZP2, ST7L, LNPK, CD48, ELL, BACE2, TM4SF19, SPATA13, PCDHGA5, ANKRD34B, LVRN, OAS3, LCORL, NUP62, MBIP, AP5Z1, FOCAD, PCDHGB4, ANKEF1, ACOT2, MKI67, ZNF439, ADAMTS10, LAMB1, MYLK, CTBP2, KIAA1217, SEMA5B, ZFHX4, AHNAK2, NDOR1, PRRG4, SLC39A2, ACIN1, SUN5, WDSUB1, LRWD1, SHLD1, FHAD1, MUC12, GJD3, ZNF316, CCDC73, RALY, OR2F2, FMR1NB, AQP8, PTGR3, TEX38, HBQ1, CATSPER4, ANO2, DISP2, GLP1R, ERCC6, TBP, EARS2, CLCA4, SLC2A3, MUC17, ESYT2, FOXR2, CHRNA3, NBPF15, SEC23IP, MEP1A, OR4A47, NUDT19, KNDC1, ZAN, MMP8, PCCA, ODR4, GSTM1, MYH13, NBPF8, PLCD1, IGDCC4, LAMA2, ABCA9, ZFP28, MAP1S, OPTC, NLRP5, DNAH6, TNN, AMZ1, CDH24, TLR10, MINK1, LRRC4B, PPP4R1, CASKIN2, GRK7, ZNF268, RBMX, CYP4V2, CSPG5, CERS5, ARSD, TMTC3, DHX58, CALML6, TMEM191B, BTN1A1, NLRP4, MYOM3, ZNF93, HNRNPCL1, EPHA5, DLEC1, CASR, CCDC50, APOA4, CFAP74, MRGPRX4, PCYOX1L, GGTLC2, KRT6B, CLSTN1, FLNB, ZNF440, XKR3, ARHGEF38, FAM120C, ANO7, PLEKHG4, ETV7, SDK1, ADGRG6, TNS3, CHORDC1, DCBLD2, MRM3, UBE2Q2, CUBN, GRHL3, OR5M1, IDNK, MAN2B1, PDZRN3, SOHLH1, LAMC3, GPR35, CRB2, ACOT4, NIPAL4, USP10, ARHGAP10, PRAMEF2, SIPA1L3, VNN2, DRC1, SPATA31C1, CA3, ULK1, RAMP3, ZNF730, CHRNA5, ITPA, ITGA4, XRCC4, APCDD1L, MTRR, SUGP1, CGB7, GXYLT1, TMEM132B, SLC6A12, GRHL1, SLX9, NUP98, EPB41L4A, HLA-DRB1, BRWD1, ZSCAN9, TBC1D4, VSIG10L2, KRTAP6-3, CFAP54, INSRR, HIGD1B, FRAS1, PRR18, CMTR2, MTHFSD, TEP1, ZNF263, LRP5, CLEC7A, GINM1, ZFYVE28, CCND3, PRAMEF4, C12orf42, OR51B5, GNLY, FPGS, LGALS9, COL6A5, SMTNL1, OR14I1, VAMP1, ZNF518B, ZC3H3, COX15, CIMAP1D, DOK2, ADAMTSL1, EPAS1, AP5M1, ALPK3, WDCP, KIF4B, ACBD7, GOLGA2, NUDCD1, ZNF154, PRSS3, MUC5AC, KRT32, HAVCR1, DELE1, KRT8, ASB10
Column: mmc1.xlsx-Supp_Table_2-Gene_ID

Genes (157): MYCBPAP, USPL1, USP10, IFT54, HELZ2, CELA1, DNLZ, PARP4, LIAT1, BIN2, CLCA4, ADAMTSL1, SLC6A18, MYO16, ANHX, OR51B5, APOA4, MUC17, OR51S1, MSH3, RBMXL1, MUC16, GJD3, DCHS2, MTCL1, DNAAF1, SAXO5, OR51B2, SPAG17, BTN3A2, RHOT2, ZNF217, RADIL, DOCK4, ADAMTS7, MUC12, PRAMEF4, DSPP, FREM1, ARHGEF37, OR2W3, ZNF527, ZNF568, MCPH1, EME1, CLEC10A, CTBP2, PCDHGA3, DLEC1, PLIN4, PDZD7, MLC1, NINL, ERICH6B, PCLO, NTRK1, OR14I1, PKHD1L1, FBXW10B, HLA-A, COL6A5, CFAP74, PCDHGB2, ASPM, SYNE1, RFPL1, C4orf33, ZAN, OR4L1, BTN2A1, HLA-C, LAMA1, HLA-DRB1, GBP3, MIEF2, PCSK5, CAPN15, NT5C3B, PRKD1, RP1L1, STOX1, TMEM177, ATP10D, MBIP, ABI3BP, MAGEC1, ZNF844, SMTN, NWD1, AP5Z1, RUBCNL, IL37, ESYT2, OBSCN, KNDC1, CHAT, GZMB, GRHL3, AKAP3, ZNF705A, ZNF440, ERCC6, GRIN3B, CST2, CFAP44, NUDT19, ANKEF1, NBPF12, AKAP1, SVEP1, JMJD1C, DNAH11, GZMH, ACSM5, TBC1D32, KMT2C, SEMA5B, ADAM7, KRT18, CAMSAP2, SRCAP, NRAP, TUBB8B, IYD, TUBGCP2, IL12RB2, WDR90, OR52L1, GRK7, ANKRD18A, IGFN1, ZNF502, USP42, MUC3A, SPATA31C1, MRGPRX4, HLA-DPB1, ENTR1, OR6C68, CHRNA9, HAVCR1, PZP, FCGBP, CGB7, MUC5AC, ZNF268, MROH2A, OR4A47, CCDC34, ITPRID2, LRWD1, FYCO1, ATAD3B, C4orf50, IVD, PDZRN4, OR51Q1
Column: mmc1.xlsx-Supp_Table_3-Gene

Genes (15): ADAMTS7, SERPINB6, NBPF12, GZMB, DUSP29, REXO4, FAM193A, KIF4B, TNIP2, CACNA1E, SOHLH1, CIMAP1D, TMEM191B, SMTN, ZNF214
Column: mmc1.xlsx-Supp_Table_4-GeneID

Paper: PMC10955643
